Gene lists read by software from the paper's tables and supplementary files (Rummagene). Names were converted to human gene symbols, whatever the organism studied; row order is not kept.

Genes (480): ABCB1, ADAM28, ADAM8, ADAM9, ADCY9, AHI1, AHNAK, AHR, AKIP1, AKIRIN1, AKT3, AMIGO2, ANKRD6, APOBR, APOL6, AREG, AREL1, ARF6, ARHGAP8, ARHGEF12, ARL4C, ARMH3, ARPC1B, ARPC5L, ASB7, ASL, ATG2A, ATM, ATP2B1, ATP8B4, B2M, B3GNT7, B4GALT1, BAG4, BAX, BCL10, BCL3, BCLAF1, BEX5, BHLHE40, BLTP3B, BMAL1, BMP2, BTG1, C11orf21, C17orf58, CABLES1, CAMK2D, CAPN12, CAPN2, CAST, CCL5, CCR7, CD160, CD244, CD44, CD63, CD83, CDC42, CDC42SE1, CDHR1, CDK17, CDKN2D, CDV3, CEBPD, CEBPG, CELSR1, CFLAR, CHD2, CHPT1, CLEC2B, CLIC3, CMC1, CNNM2, COTL1, CPEB2, CPEB4, CPQ, CREBRF, CRIP1, CRTAM, CSRNP1, CST7, CTNNB1, CTSW, CTSZ, CUL1, CXCR3, CYB561, CYLD, CYRIA, CYTL1, DDIT3, DDX3Y, DDX52, DENND4C, DERL1, DHRS3, DICER1, DLL1, DNAJB6, DNAJC3, DOK2, DUSP10, DUSP4, DUSP5, EFHC2, EFHD2, EHD4, EIF4G3, ELK4, ELL2, EML2, EML4, ENC1, EOMES, EPHA4, ETNK1, EVA1C, FAM43A, FBXO33, FBXO6, FCER1G, FCHO2, FCRL3, FEM1B, FES, FGFBP2, FMNL1, FNDC3B, FOSL2, FOXC1, FOXO1, GAB1, GABARAPL1, GADD45B, GALNT10, GALNT11, GBP2, GBP5, GCH1, GFM1, GFOD1, GGNBP2, GLIPR2, GNA13, GNLY, GOLIM4, GPR18, GPR183, GPR65, GPR82, GPRIN3, GRHL1, GSAP, GSN, GZMA, GZMB, GZMH, GZMK, GZMM, HBA1, HBB, HCST, HELB, HERC3, HIP1, HLA-B, HLA-C, HLA-DQA1, HLA-DRB4, HLA-E, HLA-F, HLA-G, HOPX, ICAM1, ID2, IDS, IER5, IFIH1, IFIT2, IFITM1, IFNGR1, IFRD1, IGFBP7, IKZF5, IL10RA, IL12RB1, IL12RB2, IL18R1, IL18RAP, IL21R, IL2RB, IL4R, IL6ST, ING3, INPP5D, IRAK2, IRAK3, IREB2, IRF1, IRF8, IRS2, ITCH, ITGAM, ITGAX, ITGB7, JAG1, JAK1, JAZF1, JMY, JUN, JUNB, KBTBD2, KDM7A, KIF21A, KIR2DL4, KIR2DS2, KIR3DL1, KIT, KLF10, KLF11, KLF2, KLF6, KLF9, KLHL20, KLHL28, KLRB1, KLRC1, KLRC3, KLRC4, KLRD1, KLRF1, KLRK1, LACTB, LATS2, LDB2, LGALS1, LGALS3, LMNA, LONRF3, LPGAT1, LPP, LRRC8C, LSR, LUZP1, LYN, LYST, LYZ, MAF, MAFF, MAML2, MAN1C1, MAP3K8, MATK, MAX, MBP, MCL1, MED13, METRNL, MGAT4A, MICAL2, MKNK2, MPP7, MPZL3, MXD1, MYBL1, MYLIP, MYO1F, NBPF10, NCALD, NCAM1, NCR1, NCR3, NDUFA10, NELL2, NFIL3, NFKB1, NFKB2, NFKBIA, NFKBIB, NFKBIE, NFKBIZ, NIBAN1, NKG7, NLRC5, NLRP1, NOD2, NR1D2, NR4A2, NR4A3, OASL, OGFRL1, OPA1, OTUD1, OTULIN, OTULINL, PACSIN1, PARP8, PATJ, PCIF1, PDE4A, PDE4B, PDE4D, PDGFD, PDIA3, PDXDC1, PDZD8, PHACTR2, PHF20, PIK3AP1, PIK3IP1, PIK3R1, PIM2, PIM3, PLD1, PLEKHA1, PLXNA4, PMAIP1, POFUT4, PPM1A, PPP1R16B, PPP1R9A, PPP2R2B, PRDM1, PRDM2, PREX1, PRF1, PRKAA1, PRSS23, PRSS33, PRXL2C, PTGDR, PTK2, PTP4A1, PTPN12, PTPRJ, PURB, PXN, PYHIN1, RAB29, RAB31, RAB8B, RAMP1, RANBP2, RARA, RASA2, RASA3, RASGEF1A, RASSF8, RBM33, RBM38, RC3H2, REL, RELB, RHEBL1, RHOB, RHOQ, RIN3, RIOK3, RIPK2, RIT1, RLF, RNF103, RNF125, RNF166, RNMT, RORA, RPAIN, RPS6KA5, RUNX3, S100A10, S100A4, S100A6, S100A8, S1PR5, SAMD3, SAMHD1, SBDS, SCPEP1, SDE2, SEC14L1, SEL1L3, SELENOM, SEMA4C, SERPINB6, SFMBT2, SH2D1B, SIAH1, SIK3, SIRT2, SKAP1, SKI, SLAMF7, SLC22A15, SLC2A14, SLC2A3, SLC30A1, SLC35D2, SLCO3A1, SLCO4C1, SMAD7, SOS2, SP140, SPIN3, SPRY2, SPTBN1, SQSTM1, SRGN, STAP1, STARD10, STARD9, STK17A, STK17B, STX11, STYK1, SYNE1, SYTL2, SYTL3, TAF13, TBC1D12, TBK1, TBX21, TC2N, TCIRG1, TENT2, TENT4B, TENT5A, TENT5C, TGFBR3, THBS1, TIPARP, TKTL1, TLE1, TMCC3, TMEM163, TMX4, TNFAIP3, TNFRSF10A, TNFRSF11A, TNFRSF18, TNFRSF1B, TNFSF11, TNIK, TNKS2, TP53INP2, TPM3, TPP2, TSC22D2, TSPAN32, TTC22, TTC38, TTC39B, TWF1, TXK, TXNIP, TYROBP, UPP1, USP15, UTS2, VCPIP1, VIRMA, WDFY1, WHAMM, WIPF1, XCL1, ZBP1, ZBTB10, ZBTB16, ZBTB24, ZBTB38, ZC3H12A, ZC3HAV1, ZCCHC2, ZFP36L1, ZMAT4, ZNF503, ZNF521, ZNF600, ZNF831
Column: ncomms11171-s7.xlsx-TOP500CD56BRIGHT-top500
Caption: Supplementary Data 6Analysis of Notch1 binding (using Notch1 ChIP-seq data from CUTLL1 cells, Wang et al) and Notch dependent expression (using RNAseq data from OP9-GFP versus OP9-DLL1 cultured human CD34+ thymocytes, Durinck et al) for human CD56bright NK-cell signature genes

Genes (418): ADAM28, ADAM8, AHI1, AHNAK, AHR, AKIRIN1, AKT3, AMIGO2, APOL6, AREG, AREL1, ARF6, ARL4C, ARPC1B, ARPC5L, ASB7, ASL, ATG2A, ATM, ATP2B1, ATP8B4, B2M, B3GNT7, B4GALT1, BAG4, BAX, BCL10, BCL3, BCLAF1, BHLHE40, BLTP3B, BMAL1, BTG1, CABLES1, CAMK2D, CAPN12, CAPN2, CAST, CCL5, CCR7, CD244, CD44, CD63, CD83, CDC42, CDC42SE1, CDK17, CDKN2D, CDV3, CEBPD, CEBPG, CELSR1, CFLAR, CHD2, CHPT1, CLEC2B, CLIC3, CMC1, COTL1, CPEB4, CPQ, CRIP1, CRTAM, CSRNP1, CST7, CTNNB1, CTSW, CTSZ, CUL1, CXCR3, CYB561, CYLD, CYRIA, CYTL1, DDIT3, DDX3Y, DDX52, DENND4C, DERL1, DHRS3, DICER1, DLL1, DNAJB6, DNAJC3, DOK2, DUSP10, DUSP4, DUSP5, EFHC2, EFHD2, EHD4, EIF4G3, ELK4, ELL2, EML2, EML4, ETNK1, FAM43A, FBXO33, FBXO6, FCER1G, FEM1B, FES, FMNL1, FNDC3B, FOSL2, FOXC1, FOXO1, GAB1, GABARAPL1, GADD45B, GALNT10, GALNT11, GBP2, GBP5, GCH1, GFM1, GGNBP2, GLIPR2, GNA13, GNLY, GOLIM4, GPR18, GPR183, GPR65, GPR82, GPRIN3, GRHL1, GSAP, GSN, GZMA, GZMB, GZMH, GZMM, HBB, HCST, HELB, HERC3, HIP1, HLA-B, HLA-C, HLA-DQA1, HLA-DRB4, HLA-E, HLA-F, HLA-G, HOPX, ICAM1, ID2, IDS, IER5, IFIH1, IFIT2, IFITM1, IFNGR1, IFRD1, IGFBP7, IKZF5, IL10RA, IL12RB1, IL18R1, IL18RAP, IL21R, IL2RB, IL4R, IL6ST, ING3, INPP5D, IRAK2, IRAK3, IREB2, IRF1, IRF8, IRS2, ITCH, ITGAM, ITGAX, ITGB7, JAK1, JAZF1, JMY, JUN, JUNB, KBTBD2, KDM7A, KIT, KLF10, KLF11, KLF2, KLF6, KLF9, KLHL20, KLHL28, KLRB1, KLRC1, KLRC3, KLRC4, KLRD1, KLRK1, LACTB, LATS2, LGALS1, LGALS3, LMNA, LONRF3, LPGAT1, LPP, LRRC8C, LSR, LUZP1, LYN, LYST, MAF, MAFF, MAN1C1, MAP3K8, MATK, MAX, MBP, MCL1, MED13, METRNL, MGAT4A, MICAL2, MKNK2, MPZL3, MXD1, MYBL1, MYLIP, MYO1F, NBPF10, NCALD, NCR1, NCR3, NDUFA10, NFIL3, NFKB1, NFKB2, NFKBIA, NFKBIB, NFKBIE, NFKBIZ, NIBAN1, NKG7, NLRC5, NLRP1, NOD2, NR1D2, NR4A2, NR4A3, OASL, OGFRL1, OPA1, OTUD1, OTULIN, OTULINL, PACSIN1, PARP8, PATJ, PCIF1, PDE4A, PDE4B, PDE4D, PDIA3, PDXDC1, PDZD8, PHACTR2, PHF20, PIK3AP1, PIK3R1, PIM2, PIM3, PLD1, PLEKHA1, PMAIP1, POFUT4, PPM1A, PPP1R16B, PPP2R2B, PRDM1, PRDM2, PREX1, PRF1, PRKAA1, PTGDR, PTK2, PTP4A1, PTPN12, PTPRJ, PURB, PXN, PYHIN1, RAB29, RAB31, RAB8B, RAMP1, RANBP2, RARA, RASA2, RASA3, RASGEF1A, RBM33, RBM38, RC3H2, REL, RELB, RHEBL1, RHOB, RHOQ, RIN3, RIOK3, RIPK2, RIT1, RLF, RNF103, RNF125, RNF166, RNMT, RORA, RPAIN, RPS6KA5, RUNX3, S100A10, S100A4, S100A6, S100A8, SAMD3, SAMHD1, SBDS, SCPEP1, SEC14L1, SEL1L3, SEMA4C, SERPINB6, SFMBT2, SH2D1B, SIAH1, SIK3, SIRT2, SKAP1, SKI, SLAMF7, SLC22A15, SLC2A14, SLC2A3, SLC30A1, SLC35D2, SLCO3A1, SLCO4C1, SMAD7, SOS2, SP140, SPRY2, SPTBN1, SQSTM1, SRGN, STAP1, STARD10, STARD9, STK17A, STK17B, STX11, STYK1, SYNE1, SYTL2, SYTL3, TAF13, TBC1D12, TBK1, TBX21, TC2N, TCIRG1, TENT2, TENT4B, TENT5A, TENT5C, THBS1, TIPARP, TKTL1, TLE1, TMCC3, TMX4, TNFAIP3, TNFRSF10A, TNFRSF18, TNFRSF1B, TNFSF11, TNIK, TNKS2, TPM3, TPP2, TSC22D2, TSPAN32, TTC22, TTC38, TTC39B, TWF1, TXK, TXNIP, TYROBP, UPP1, USP15, VCPIP1, VIRMA, WDFY1, WHAMM, WIPF1, XCL1, ZBTB10, ZBTB16, ZBTB24, ZC3H12A, ZC3HAV1, ZCCHC2, ZFP36L1, ZNF503, ZNF521, ZNF600
Column: ncomms11171-s5.xlsx-TOP500CD56BRIGHT_xls-PROBE
Caption: Supplementary Data 4Analysis of GATA3 binding (using GATA3 ChIP-seq data from total human thymocytes) for human CD56bright NK cell-signature genes

Genes (383): ADAM28, ADAM8, AHI1, AHNAK, AHR, AKT3, AMIGO2, APOL6, AREG, AREL1, ARF6, ARL4C, ARPC1B, ARPC5L, ASB7, ASL, ATM, ATP2B1, ATP8B4, B2M, B3GNT7, B4GALT1, BAG4, BAX, BCL10, BCL3, BCLAF1, BMAL1, BTG1, CABLES1, CAMK2D, CAPN12, CAPN2, CAST, CCL5, CCR7, CD244, CD44, CD63, CD83, CDC42, CDC42SE1, CDKN2D, CDV3, CEBPD, CEBPG, CELSR1, CFLAR, CHD2, CHPT1, CLEC2B, CLIC3, COTL1, CPEB4, CPQ, CRIP1, CRTAM, CST7, CTNNB1, CTSW, CTSZ, CUL1, CXCR3, CYB561, CYLD, CYRIA, CYTL1, DDIT3, DDX3Y, DDX52, DENND4C, DERL1, DHRS3, DICER1, DLL1, DNAJB6, DNAJC3, DOK2, DUSP10, DUSP4, DUSP5, EFHC2, EFHD2, EHD4, EIF4G3, ELK4, ELL2, EML2, EML4, ETNK1, FAM43A, FBXO33, FBXO6, FCER1G, FEM1B, FES, FMNL1, FNDC3B, FOSL2, FOXC1, GAB1, GABARAPL1, GADD45B, GALNT10, GALNT11, GBP2, GBP5, GCH1, GFM1, GNA13, GNLY, GPR18, GPR65, GPR82, GPRIN3, GRHL1, GSN, GZMA, GZMB, GZMH, GZMM, HBB, HCST, HELB, HERC3, HIP1, HLA-B, HLA-C, HLA-DQA1, HLA-DRB4, HLA-E, HLA-F, HLA-G, ICAM1, ID2, IDS, IER5, IFIH1, IFIT2, IFITM1, IFNGR1, IFRD1, IGFBP7, IKZF5, IL10RA, IL12RB1, IL18R1, IL18RAP, IL21R, IL2RB, IL4R, IL6ST, ING3, INPP5D, IRAK2, IRAK3, IREB2, IRF1, IRF8, IRS2, ITCH, ITGAM, ITGAX, ITGB7, JAK1, JAZF1, JMY, JUN, JUNB, KBTBD2, KIT, KLF10, KLF11, KLF2, KLF6, KLF9, KLHL20, KLRB1, KLRC1, KLRC3, KLRC4, KLRD1, KLRK1, LACTB, LATS2, LGALS1, LGALS3, LMNA, LONRF3, LPGAT1, LPP, LRRC8C, LSR, LUZP1, LYN, LYST, MAF, MAFF, MAN1C1, MAP3K8, MATK, MAX, MBP, MCL1, METRNL, MGAT4A, MICAL2, MKNK2, MXD1, MYBL1, MYLIP, MYO1F, NBPF10, NCALD, NCR1, NCR3, NDUFA10, NFIL3, NFKB1, NFKB2, NFKBIA, NFKBIB, NFKBIE, NFKBIZ, NKG7, NR1D2, NR4A2, NR4A3, OASL, OGFRL1, OPA1, OTUD1, OTULIN, OTULINL, PACSIN1, PARP8, PATJ, PDE4A, PDE4B, PDE4D, PDIA3, PDZD8, PHACTR2, PHF20, PIK3AP1, PIK3R1, PIM2, PIM3, PLD1, PLEKHA1, PMAIP1, POFUT4, PPM1A, PPP1R16B, PPP2R2B, PRDM1, PRDM2, PREX1, PRF1, PRKAA1, PTGDR, PTK2, PTP4A1, PTPN12, PTPRJ, PURB, PXN, PYHIN1, RAB29, RAB31, RAB8B, RAMP1, RANBP2, RARA, RASA2, RASA3, RASGEF1A, RBM33, RBM38, REL, RELB, RHEBL1, RHOB, RHOQ, RIN3, RIOK3, RIPK2, RIT1, RLF, RNF103, RNF125, RNF166, RNMT, RORA, RPAIN, RPS6KA5, RUNX3, S100A10, S100A4, S100A6, S100A8, SAMD3, SAMHD1, SBDS, SCPEP1, SEC14L1, SEMA4C, SERPINB6, SFMBT2, SH2D1B, SIAH1, SIRT2, SKAP1, SKI, SLAMF7, SLC22A15, SLC2A14, SLC2A3, SLC30A1, SLC35D2, SLCO3A1, SLCO4C1, SMAD7, SOS2, SP140, SPRY2, SPTBN1, SQSTM1, STARD10, STARD9, STK17A, STK17B, STX11, STYK1, SYNE1, SYTL2, SYTL3, TAF13, TBC1D12, TBK1, TBX21, TCIRG1, TENT2, TENT4B, TENT5A, TENT5C, THBS1, TIPARP, TKTL1, TLE1, TMCC3, TNFAIP3, TNFRSF10A, TNFRSF18, TNFRSF1B, TNFSF11, TNIK, TNKS2, TPM3, TPP2, TSC22D2, TSPAN32, TTC22, TXK, TXNIP, TYROBP, UPP1, USP15, VCPIP1, VIRMA, WDFY1, WIPF1, XCL1, ZBTB10, ZBTB16, ZBTB24, ZC3H12A, ZC3HAV1, ZCCHC2, ZFP36L1, ZNF503, ZNF521, ZNF600
Column: ncomms11171-s5.xlsx-TOP500CD56BRIGHT_xls-GENE_SYMBOL
Caption: Supplementary Data 4Analysis of GATA3 binding (using GATA3 ChIP-seq data from total human thymocytes) for human CD56bright NK cell-signature genes

Genes (399): ABHD17A, ADAM8, ADRB2, AHNAK, AKAP13, AKIRIN1, AKT3, AMIGO2, ANKRD13C, ANKRD9, AOAH, APC, APOL6, AREG, AREL1, ARF6, ARIH2, ARL4C, ARPC1B, ARPC5L, ASB7, ASCL2, ATM, ATRN, ATXN1, B3GAT1, B3GNT7, BAG4, BAX, BCL10, BCL3, BCLAF1, BHLHE40, BLTP3B, BMAL1, BTG1, CACNA2D2, CAMK2D, CAPN2, CASS4, CAST, CASZ1, CCDC88C, CCL3, CCL4, CCL5, CCSER2, CD164, CD226, CD244, CD247, CD44, CD83, CDC42, CDC42SE2, CDK17, CDKN2D, CDV3, CEBPB, CEBPD, CEBPG, CHD7, CLEC2B, CLIC3, COL13A1, CPD, CPEB4, CPQ, CREM, CSRNP1, CST7, CTSW, CTSZ, CUL1, CX3CR1, CXCR2, CYLD, CYP51A1, CYRIA, CYTIP, CYTL1, DCBLD1, DDIT3, DDX3Y, DDX52, DENND4C, DERL1, DHRS3, DICER1, DNAJB6, DNAJC3, DOK2, DUSP10, DUSP5, EFHD2, EHD4, EIF4G3, ELL2, ERRFI1, ETNK1, F2R, FBXO6, FCER1G, FCGR3A, FEM1B, FKBP11, FLNA, FMNL1, FNDC3B, FOSL2, FOXO1, GABARAPL1, GADD45B, GALNT10, GBP2, GBP5, GGNBP2, GK5, GLIPR2, GNA13, GNAL, GNLY, GOLM1, GPR137B, GPR18, GPR65, GPRIN3, GSAP, GZMA, GZMB, GZMH, GZMM, HAVCR2, HBB, HCST, HES6, HIPK2, HIVEP1, HLA-A, HLA-B, HLA-C, HLA-E, HLA-F, HLA-G, HOPX, HSPA6, IDS, IFITM1, IFNGR1, IGFBP7, IKZF5, IL10RA, IL12RB1, IL18R1, IL18RAP, IL21R, IL2RB, IL6ST, ING3, INTS4, IREB2, IRF1, IRF8, IRS2, ISCA1, ITCH, ITGAM, ITGAX, ITGB2, ITGB7, JAK1, JAZF1, JMJD6, JMY, JUNB, KBTBD2, KDM7A, KIR3DL3, KLF11, KLF2, KLF6, KLF9, KLHL20, KLRB1, KLRC1, KLRC3, KLRC4, KLRD1, KLRK1, KRT86, LAIR2, LAMP1, LATS2, LGALS1, LGALS3, LGR6, LILRB1, LITAF, LLGL2, LONRF3, LPGAT1, LPP, LRRC8C, LYN, MAF, MAFF, MAP3K8, MATK, MAX, MBP, MCL1, MED13, METRNL, MGAT4A, MLF1, MTMR12, MTRF1L, MXRA7, MYBL1, MYLIP, MYO1F, NACC2, NBPF10, NCALD, NCR1, NCR3, NDUFA10, NFIL3, NFKB2, NFKBIB, NFKBIZ, NIBAN1, NKG7, NLRC5, NLRP1, NME8, NR1D2, NR4A2, NR4A3, OASL, OGFRL1, OPA1, OTULIN, OTULINL, PANK2, PARP8, PATL2, PCED1B, PCIF1, PDE4A, PDE4D, PDIA3, PDZD8, PHF20, PIK3AP1, PIK3R1, PLAAT3, PLCXD2, PLEKHA1, PLOD1, POFUT4, PPP1R16B, PPP2R2B, PRDM1, PREX1, PRF1, PRKAA1, PTGDR, PTGDS, PTP4A1, PTPN12, PTPN4, PTPRJ, PURB, PXN, PYHIN1, RAB11FIP4, RAB27A, RAB29, RAB8B, RASA2, RASA3, RASGEF1A, RASSF1, RASSF4, RBM33, RBM38, RC3H2, REL, RHEBL1, RHOBTB3, RIPK2, RIT1, RLF, RNF125, RNF166, RNMT, RORA, RUNX3, S100A10, S100A4, S100A6, S100A8, SAMD3, SAMHD1, SART3, SBDS, SEC14L1, SEL1L3, SEMA4C, SERPINB6, SERTAD3, SESN2, SETBP1, SH2D1B, SIGLEC7, SIRT2, SKAP1, SKI, SLAMF7, SLC16A6, SLC1A7, SLC2A14, SLC2A3, SLC30A1, SLC35D2, SLC35F5, SLCO3A1, SLCO4C1, SMAD7, SP140, SPON2, SPOPL, SPTY2D1, SQSTM1, SRGN, SRXN1, STK17A, STK17B, STOM, STX11, SYNE1, SYTL2, SYTL3, TAF13, TBK1, TBX21, TC2N, TENT2, TENT4B, TENT5A, TENT5C, TFEB, TGOLN2, THBS1, TIPARP, TKTL1, TLE1, TMCC3, TMEM170A, TMEM9B, TMX4, TNFAIP3, TNFRSF18, TNFRSF1B, TNIK, TNKS2, TOGARAM2, TPM3, TPP2, TSC22D2, TSPAN32, TTC22, TTC38, TTC39B, TUBA4A, TWF1, TXK, TXNIP, TYROBP, UBR4, UPP1, USP15, VCPIP1, VIRMA, WHAMM, WIPF1, XCL1, YES1, ZBTB10, ZBTB16, ZBTB24, ZC3HAV1, ZEB2, ZFAND2A, ZFAND4, ZFC3H1, ZNF394, ZNF600
Column: ncomms11171-s6.xlsx-TOP500CD56DIM_xls-PROBE
Caption: Supplementary Data 5Analysis of GATA3 binding (using GATA3 ChIP-seq data from total human thymocytes) for human CD56dim NK cell-signature genes

Genes (356): ABHD17A, ADAM8, ADRB2, AHNAK, AKAP13, AKT3, AMIGO2, ANKRD13C, ANKRD9, AOAH, APC, APOL6, AREG, AREL1, ARF6, ARIH2, ARL4C, ARPC1B, ARPC5L, ASB7, ASCL2, ATM, ATRN, ATXN1, B3GAT1, B3GNT7, BAG4, BAX, BCL10, BCL3, BCLAF1, BMAL1, BTG1, CACNA2D2, CAMK2D, CAPN2, CAST, CASZ1, CCL3, CCL4, CCL5, CD164, CD226, CD244, CD247, CD44, CD83, CDC42, CDC42SE2, CDKN2D, CDV3, CEBPB, CEBPD, CEBPG, CHD7, CLEC2B, CLIC3, COL13A1, CPD, CPEB4, CPQ, CREM, CST7, CTSW, CTSZ, CUL1, CX3CR1, CYLD, CYP51A1, CYRIA, CYTL1, DCBLD1, DDIT3, DDX3Y, DDX52, DENND4C, DERL1, DHRS3, DICER1, DNAJB6, DNAJC3, DOK2, DUSP10, DUSP5, EFHD2, EHD4, EIF4G3, ELL2, ERRFI1, ETNK1, F2R, FBXO6, FCER1G, FCGR3A, FEM1B, FKBP11, FLNA, FMNL1, FNDC3B, FOSL2, GABARAPL1, GADD45B, GALNT10, GBP2, GBP5, GK5, GNA13, GNAL, GNLY, GPR137B, GPR18, GPR65, GPRIN3, GZMA, GZMB, GZMH, GZMM, HAVCR2, HBB, HCST, HES6, HIPK2, HIVEP1, HLA-A, HLA-B, HLA-C, HLA-E, HLA-F, HLA-G, HSPA6, IDS, IFITM1, IFNGR1, IGFBP7, IKZF5, IL10RA, IL12RB1, IL18R1, IL18RAP, IL21R, IL2RB, IL6ST, ING3, INTS4, IREB2, IRF1, IRF8, IRS2, ITCH, ITGAM, ITGAX, ITGB2, ITGB7, JAK1, JAZF1, JMY, JUNB, KBTBD2, KIR3DL3, KLF11, KLF2, KLF6, KLF9, KLHL20, KLRB1, KLRC1, KLRC3, KLRC4, KLRD1, KLRK1, KRT86, LAIR2, LAMP1, LATS2, LGALS1, LGALS3, LGR6, LILRB1, LITAF, LLGL2, LONRF3, LPGAT1, LPP, LRRC8C, LYN, MAF, MAFF, MAP3K8, MATK, MAX, MBP, MCL1, METRNL, MGAT4A, MLF1, MTMR12, MTRF1L, MXRA7, MYBL1, MYLIP, MYO1F, NBPF10, NCALD, NCR1, NCR3, NDUFA10, NFIL3, NFKB2, NFKBIB, NFKBIZ, NKG7, NME8, NR1D2, NR4A2, NR4A3, OASL, OGFRL1, OPA1, OTULIN, OTULINL, PANK2, PARP8, PCED1B, PDE4A, PDE4D, PDIA3, PDZD8, PHF20, PIK3AP1, PIK3R1, PLCXD2, PLEKHA1, PLOD1, POFUT4, PPP1R16B, PPP2R2B, PRDM1, PREX1, PRF1, PRKAA1, PTGDR, PTGDS, PTP4A1, PTPN12, PTPN4, PTPRJ, PURB, PXN, PYHIN1, RAB11FIP4, RAB27A, RAB29, RAB8B, RASA2, RASA3, RASGEF1A, RASSF1, RASSF4, RBM33, RBM38, REL, RHEBL1, RHOBTB3, RIPK2, RIT1, RLF, RNF125, RNF166, RNMT, RORA, RUNX3, S100A10, S100A4, S100A6, S100A8, SAMD3, SAMHD1, SART3, SBDS, SEC14L1, SEMA4C, SERPINB6, SERTAD3, SESN2, SETBP1, SH2D1B, SIGLEC7, SIRT2, SKAP1, SKI, SLAMF7, SLC16A6, SLC1A7, SLC2A14, SLC2A3, SLC30A1, SLC35D2, SLC35F5, SLCO3A1, SLCO4C1, SMAD7, SP140, SPON2, SPTY2D1, SQSTM1, SRXN1, STK17A, STK17B, STOM, STX11, SYNE1, SYTL2, SYTL3, TAF13, TBK1, TBX21, TENT2, TENT4B, TENT5A, TENT5C, TFEB, TGOLN2, THBS1, TIPARP, TKTL1, TLE1, TMCC3, TMEM9B, TNFAIP3, TNFRSF18, TNFRSF1B, TNIK, TNKS2, TPM3, TPP2, TSC22D2, TSPAN32, TTC22, TXK, TXNIP, TYROBP, UPP1, USP15, VCPIP1, VIRMA, WIPF1, XCL1, YES1, ZBTB10, ZBTB16, ZBTB24, ZC3HAV1, ZFAND2A, ZFAND4, ZNF394, ZNF600
Column: ncomms11171-s6.xlsx-TOP500CD56DIM_xls-GENE_SYMBOL
Caption: Supplementary Data 5Analysis of GATA3 binding (using GATA3 ChIP-seq data from total human thymocytes) for human CD56dim NK cell-signature genes

Genes (325): ABCA2, ABLIM1, ACTB, ACTN4, ADGRE2, AHCY, AKR1C3, ALCAM, ALDH2, ANP32A, ANXA7, AP1S2, APLP2, APOBEC3B, APOBEC3G, ARHGAP25, ARID1A, ARL6IP5, ARPC1B, ARRB1, ASAH1, ATP1B1, ATP2A3, ATP6V0B, ATP6V0C, ATP6V0E1, ATP6V0E2, ATP9A, B4GALT6, BAALC, BASP1, BCAP31, BCR, BIN1, BLNK, BNIP3L, BTK, BZW2, C2CD2, CALR, CALU, CANX, CAPNS1, CASP3, CASP6, CAT, CCND2, CD164, CD244, CD34, CD37, CD44, CD47, CD48, CD52, CD53, CD58, CD63, CD7, CD74, CD82, CDK4, CLEC4A, CNDP2, COMT, CORO1A, CORO1C, COTL1, CPT1A, CREG1, CSDE1, CSRP2, CSTB, CTSS, CTSW, CYBA, CYFIP1, CYLD, CYTH4, CYTL1, DARS1, DDAH2, DDOST, DEPTOR, DERL1, DNMT3A, DNMT3B, DUSP6, EFHD2, EIF2S3, EIF5A, ELMO1, EMP3, ENO1, ERG, ERP29, ESYT1, ETFA, ETV5, ETV6, EXT2, F2RL1, FADS2, FCMR, FDFT1, FLNA, FLT3, FSCN1, FTL, FXYD5, GALNT1, GALNT6, GANAB, GATM, GIMAP6, GLUD1, GNB1, GNS, GPA33, GPX1, GSTP1, GYPC, HACD1, HHEX, HINT1, HK2, HLA-A, HLA-B, HLA-C, HLA-DMA, HLA-DRA, HLA-E, HLA-F, HLA-G, HPGDS, HSP90AB1, HSPA9, HSPD1, ICAM3, IFITM1, IFITM2, IFITM3, IGFBP7, IGLL1, IMPA2, INPP5D, IPO7, IQGAP2, IRAK3, IRF7, IRF8, ITGB7, ITM2A, ITM2B, ITM2C, JUP, KCTD12, KIAA0930, LAMP1, LAP3, LAPTM4B, LAPTM5, LAT2, LCP1, LGALS1, LIMS1, LMO2, LPAR6, LPXN, LRRFIP1, LSP1, LST1, LTB, LY75, LY86, LYL1, LYN, MACF1, MACROH2A1, MAN2B1, MAP7, MAT2B, MAZ, MBOAT7, MBP, MCM2, MCM3, MCM4, MDK, MEF2C, MEST, MFSD1, MGLL, MICALL1, MIOS, MLC1, MPDU1, MPO, MRPS27, MSH6, MYO1F, MYO5C, NBN, NCF4, NEU1, NFE2, NKG7, NME1, NPC2, NPDC1, NQO2, ORAI3, P2RX1, PARP1, PDIA3, PDIA6, PDLIM1, PEBP1, PECAM1, PGD, PHB1, PIEZO1, PIGV, PKM, PLAC8, PLEK, PLIN3, PLP2, PLXNB2, POGK, PPIF, PPP3CA, PRDX4, PRF1, PRKAR1A, PRKCSH, PRKD3, PRNP, PROM1, PRPF19, PRR5L, PRSS2, PTDSS1, PTPN6, PTPRD, PYCARD, RAC2, RALA, RALBP1, RAP1GAP2, RASGRP2, RASSF2, RBBP4, RCBTB2, RHOBTB1, RHOG, RIN3, RNF130, RNF144A, RPN2, RUNX3, S100A4, SASH3, SELL, SERPINB1, SERPINB6, SERPINB9, SERPINE2, SH3BGRL3, SH3BP4, SH3BP5, SKAP2, SLC25A6, SLC39A8, SMURF2, SNAP29, SORL1, SPARC, SPINK2, SPON1, SPTBN1, SPTLC2, SRGN, SRM, STAP1, STAT3, STK10, STOM, TAGLN2, TALDO1, TAPBP, TASP1, TBXAS1, TCF4, TES, TESC, TFEC, TFRC, TGFB1, TMED9, TMT1A, TNFRSF4, TNFSF10, TNFSF4, TNS3, TPM4, TPP1, TRAF5, TRIM22, TSN, TSPAN13, TSPAN7, TST, VAMP8, VAV3, VCL, VIM, VPREB1, VTI1B, WASF2, WDR41, XYLT1, YBX3, YWHAE, ZMIZ1
Column: ncomms11171-s8.xlsx-genes_down_at_commitment-Gene_Symbol
Caption: Supplementary Data 7Analysis of Notch dependent expression (using RNAseq data from OP9-GFP versus OP9-DLL1 cultured human CD34+ thymocytes, Durinck et al), Notch1 binding (using Notch1 ChIP-seq data from CUTLL1 cells, Wang et al) and GATA3 binding (using GATA3 ChIP-seq data from total human thymocytes) for genes significantly downregulated at the CD34+CD1- to CD34+CD1+ transition that marks human T-lineage commitment (Dik et al)

Paper: PMC4823830 (part 4 of 4)
